Gene lists read by software from the paper's tables and supplementary files (Rummagene). Names were converted to human gene symbols, whatever the organism studied; row order is not kept.

Genes (226): A2M, ABCA6, ABHD8, ACAD11, ACOT2, ACTR3C, ALG13, ANXA2, AP3D1, ARHGAP39, ARHGEF5, ARID1B, ASMT, ATF7IP2, ATRNL1, BCL11B, BNIP5, BPTF, BTBD8, CACFD1, CACNA1E, CACNA1I, CADM1, CDC14A, CDK13, CDK20, CDKN2A, CELA3A, CELF4, CHD8, CHPF2, CHPT1, CHRNA7, CHURC1-FNTB, CIT, CNTN4, CNTNAP3B, CPAMD8, CPSF1, CPSF6, CPSF7, CRB1, CREBBP, CRELD1, CRLF3, CSMD1, CYP2C9, DDC, DHCR7, DIP2A, DLGAP1, DLK1, DNAH17, DNAH2, DNMT3A, DPY19L1, DUS1L, DUT, ECT2, ELFN1, EMCN, ENO4, ERICH1, ESPN, EXOSC10, FAM193A, FARP2, FBXO4, FHOD3, FIG4, FLCN, FMNL2, FOXP1, FRMD5, FSCB, FTCD, FURIN, GAREM2, GIPC3, GIT2, GLDC, GLYCTK, GRIA2, GRIK3, H3-3A, HCN2, HES7, HIVEP3, HUWE1, INSRR, IPO11, IQSEC2, ITGB3, ITGB3BP, ITPK1, JADE1, JDP2, KANSL3, KARS1, KCNC2, KDF1, KDM5B, KDM5C, KIF21A, KIF21B, KIF2C, KMT2C, KNDC1, KRABD2, LMNTD1, LOC102724428, LRFN3, LRRC37A2, LYST, MAOA, MAST2, MBD5, MDGA1, ME3, METTL17, MIMS1, MON1B, MRPL24, MRPL4, MRPS25, MTCL3, MTHFR, MYBPC2, MYH2, MYLK4, MYOCD, NCOR2, NEK1, NIFK, NKIRAS2, NOC4L, NOS2, NOXO1, NPAS3, NPIPB5, NPRL3, NR1H2, NUP153, NUP88, OSBPL5, PAFAH1B3, PANX2, PAPPA, PARP2, PCDHGA8, PCDHGB4, PCSK6, PCYT1A, PHC3, PKD1, PLEKHH2, PLTP, PREX1, PRKCB, PRP4K, PTH1R, RASEF, RBM15, RCN3, RFPL4B, RGPD3, RHOBTB2, RNF19A, RPS5, RRAS, RTP5, SATB1, SCAF1, SCAF4, SCARA3, SCN2A, SCYL3, SERAC1, SF3A2, SGTA, SH2B2, SH3BP1, SIPA1L3, SLC15A2, SLC6A1, SLFN14, SMAD4, SMARCA2, SMC1A, SMG8, SNTN, SP2, SPEG, SPPL3, SRPRA, STXBP1, TAAR5, TANC2, TAOK1, TAOK2, TBC1D8, TCF20, TET1, TH, TIMELESS, TLN2, TMEM102, TNFSF14, TNKS, TRIP12, TRPM4, TSPAN10, TTC34, UBR4, VCAM1, VPS13D, VPS18, VWA5B1, WDR33, WDR88, WFS1, XRCC5, XYLT2, YWHAZ, ZBTB5, ZNF366
Column: 41598_2020_79412_MOESM3_ESM.xlsx-supplementary_table_9-Unnamed_1
Caption: the Spanish cohort (germinal DNMs = 236; PZMs = 164) (Additional file 3; Tables **S9**)  Supplementary Information 3

Genes (153): ACADVL, ADAMTS7, ADGRE2, AFDN, AFF1, AHNAK, AKAP4, AKAP7, AMFR, AMH, ANAPC2, ARF1, ARHGAP5, ARHGEF16, ATF5, ATL3, BAGE3, BCL11A, BIRC2, BIRC6, BRD9, BTBD9, CALML6, CANX, CARD10, CDC27, CDK13, CEP164, CERS2, CHD3, CNTNAP3, CRIP2, CRYBG2, DST, EIF3D, EMX2, EPHB2, ESYT2, FAM171A2, FFAR1, FHIP1B, FHOD3, FLG, FOXO3, FRG1, GABBR2, GOLGA6B, GOLGA6L1, GOLGA6L2, GRIN2B, GSTP1, HCN4, HSD17B8, IDH3G, IL3RA, IPO8, IQSEC2, ITFG2, IWS1, KCNK6, KIFC3, KMT2C, KRTAP5-4, LATS1, LRRC4C, MAGEA12, MAGI1, MAN2B1, MAP2K3, MBD6, MED13L, MIB2, MOXD1, NABP2, NBEAL2, NBPF20, NFIA, NOTCH2, NPIPB15, NPIPB4, NPIPB5, NTRK3, OLFM3, PALM3, PCDHB13, PCDHB6, PDE4DIP, PDSS1, PGRMC2, PGS1, PHLDA2, PI4KA, PIM1, PKD1, PLA2G6, PLXNA3, POLE, POTEB2, PPM1E, PRDM16, PRDX6, PROB1, QSOX2, QTGAL, RAB40B, RARA, RASA4, RBMX, RFPL4AL1, RGPD3, RGS6, RIMBP3, RNFT2, RPS15, SART3, SCUBE1, SEC22B, SENP3, SLC25A22, SLC25A28, SLC26A11, SOBP, SOX9, SPANXD, SPDYE4, SPTBN5, SRGAP2, SSC5D, SSR2, ST13, STRN, SULT1A4, SV2C, TAF1, TBC1D3, TBL3, TLN1, TLR2, TNRC6B, TTC23, UBE2R2, UGCG, ULBP2, USHBP1, VEGFA, VPS11, VWF, WNK4, XAB2, ZMYM3, ZNF276, ZNF697, ZNF98
Column: 41598_2020_79412_MOESM3_ESM.xlsx-supplementary_table_10-Unnamed_1
Caption: the Spanish cohort (germinal DNMs = 236; PZMs = 164) (Additional file 3; Tables **S9**)  Supplementary Information 3

Genes (613): AADAC, ABCA2, ABCA4, ACADVL, ACAN, ACOT7, ACTC1, ADAD1, ADAM15, ADAMTS7, ADCK2, ADGRE2, ADGRV1, ADH1B, AEBP2, AFDN, AFF1, AHCYL1, AHNAK, AHNAK2, AKAP10, AKAP4, AKAP7, ALDH5A1, ALMS1, AMFR, AMH, AMY2B, ANAPC2, ANKRD30A, ANKRD36C, ANKRD52, ANO3, ANTXR2, APEX1, APOB, APOL4, ARF1, ARHGAP5, ARHGEF1, ARHGEF11, ARHGEF16, ARID2, ATF5, ATL3, ATP1B1, ATR, AZGP1, BAGE3, BCL11A, BCLAF1, BEST2, BIRC2, BIRC6, BLTP3A, BRCA1, BRCA2, BRD4, BRD9, BTBD9, BZW2, C10orf53, CA3, CACNA1C, CACNA1D, CACNA2D1, CACNG2, CALML6, CAMK1D, CANX, CARD10, CARD11, CARMIL2, CASR, CC2D1A, CCNJL, CCPG1, CD44, CD79B, CDC27, CDC42BPB, CDC42BPG, CDC42EP2, CDC7, CDHR2, CDK13, CDK19, CELSR1, CEP162, CEP164, CERS2, CFAP43, CFAP91, CHD2, CHD3, CHD8, CHERP, CHMP2A, CHRNG, CIC, CLEC18B, CMPK2, CMTM1, CNGB3, CNR2, CNTNAP3, CPXM1, CRB1, CRIP2, CRYBG2, CSF2RB, CYP26A1, CYP2A13, CYP3A43, DAG1, DAP3, DAZAP2, DBF4B, DCAF5, DCLK1, DDA1, DDX17, DDX50, DEAF1, DIS3L2, DISC1, DLK1, DNAAF1, DNAH10, DNAH17, DNAH9, DSC1, DST, DYNC1H1, DYNC1LI2, DYSF, EEF2KMT, EFR3A, EGFR, EGLN2, EID1, EIF3D, ELAVL3, EMX2, ENC1, ENPP2, EPHB2, EPN1, EPPK1, ESYT2, ETFB, EXD2, EXOC1, EXOG, EYA1, FAM171A2, FAM177A1, FANCA, FAT3, FBLIM1, FBXO43, FBXW11, FCHSD2, FFAR1, FFAR3, FHIP1B, FHOD3, FLG, FN1, FOXO3, FRG1, FRG2B, G3BP1, G3BP2, GABBR1, GABBR2, GALNT7, GALNT9, GANAB, GANC, GDF5, GH1, GIGYF2, GIT1, GLDN, GLT1D1, GNAO1, GNPDA2, GOLGA3, GOLGA6B, GOLGA6L2, GON4L, GPC5, GRIK5, GRIN2B, GSTP1, GTF2H1, GTPBP4, GUCY2C, GYPE, HCN4, HDAC1, HDGFL2, HDLBP, HECTD1, HECTD4, HELQ, HMGA1, HNRNPCL1, HNRNPLL, HNRNPU, HOXC6, HPCA, HRNR, HS3ST3B1, HSD17B8, HUNK, HYDIN, ICAM3, IDH3G, IFIH1, IFITM1, IFNLR1, IGFN1, IKZF2, IL3RA, ILF2, INCA1, ING5, INTS6, INTS7, IPO8, IQCC, IQSEC2, IRAG2, ITFG2, ITPR3, IWS1, IYD, JAKMIP1, KAT2B, KCNC1, KCNK6, KCTD20, KDM4B, KDR, KIF19, KIFC3, KLF16, KLHL25, KLHL28, KMT2C, KMT2D, KRABD3, KRT16, KRT34, KRTAP10-6, KRTAP5-1, KRTAP5-4, L1TD1, L3MBTL1, LAMA2, LAMB1, LATS1, LCORL, LIX1, LMAN1L, LRRC4C, LRRCC1, LRRIQ4, LSM14A, LY75-CD302, MAGI1, MAK, MAN2B1, MAP2K3, MAP4K3, MAST1, MBD2, MBD6, MDGA1, MED13L, MEF2C, MEGF10, MEGF11, MFN1, MFRP, MGAM, MGAT4C, MIB1, MIB2, MMRN1, MMS22L, MOXD1, MPO, MRPL21, MRPS5, MSANTD2, MTCL2, MTF2, MTMR6, MUC12, MUC4, MUC5B, MYH10, MYH14, MYO1C, MYO1E, MYO5C, MYO6, MYOCD, MYSM1, MYT1L, NABP2, NACA, NARF, NAV3, NBEAL2, NBPF1, NBPF10, NBPF20, NCOA6, NDRG3, NDUFA13, NDUFB2, NEBL, NEMF, NFIA, NFIB, NFIL3, NFXL1, NIPBL, NLRP12, NLRP7, NME9, NOMO3, NOTCH2, NPDC1, NPIPA5, NPIPB15, NPIPB4, NPIPB5, NR2F1, NRG3, NT5C3B, NTRK3, OBSCN, OLFM3, OPRL1, OR13C2, OR1L1, OR2B11, OR4C46, OR52I2, OR5T3, OSBPL9, PACS1, PAIP1, PALM3, PAN2, PARP4, PASK, PBX3, PC, PCDHA2, PCDHA8, PCDHB13, PCDHB15, PCDHB6, PCDHB7, PCDHGA10, PCDHGA3, PCK1, PCTP, PDCD6, PDE1B, PDE4DIP, PDSS1, PDXDC1, PEG10, PGRMC2, PGS1, PHLDA2, PI4KA, PIK3R2, PIM1, PITRM1, PIWIL3, PKD1, PLA2G6, PLD5, PLEKHA4, PLVAP, PLXNA3, PLXNB2, PML, PODXL2, POFUT4, POLA2, POLE, POTEB2, POTEH, PPL, PPM1E, PPP1R35, PPP5C, PPRC1, PRAMEF4, PRDM16, PRDX6, PRKCG, PRKDC, PROB1, PRP4K, PRPF19, PRPF8, PSMB4, PSMD8, PSME2, PSPN, PTEN, PTGR1, PTPN7, PTPRG, PTPRR, PYHIN1, QPCTL, QSOX2, QTGAL, RAB2A, RAB40B, RABEP1, RAET1G, RAI14, RARA, RASA4, RASAL1, RB1, RBM12, RBM27, RBMX, RDH8, REM2, REPIN1, REV3L, RFPL4AL1, RFX1, RGPD3, RGS3, RGS6, RIC1, RIC8B, RICTOR, RIMBP3, RNF213, RNFT2, RNPC3, ROS1, RP9, RPL21, RPL29, RPS15, SACS, SART3, SASH1, SAXO6, SCG2, SCN2A, SCN4A, SCUBE1, SEC22B, SEC24D, SEMA4A, SENP3, SF1, SH3BP2, SIGLEC5, SLC13A2, SLC1A4, SLC25A13, SLC25A22, SLC25A28, SLC26A11, SLC29A1, SLC39A12, SLC6A12, SLCO1C1, SMARCA4, SMC4, SMCHD1, SMG6, SMG7, SNX5, SOBP, SOHLH2, SOX9, SP3, SPANXD, SPDYE4, SPECC1, SPEG, SPON2, SRCAP, SRGAP2, SRRM3, SSC5D, SSR2, SSRP1, ST13, ST7L, STAU2, STEAP4, STRN, SULT1A4, SUZ12, SV2A, SV2C, SYNE1, SYNGAP1, SYNJ1, TAF1, TBATA, TBC1D2, TBC1D3, TBC1D31, TBC1D3B, TBC1D3F, TBL3, TBR1, TCF7L1, TCF7L2, TCHH, TCL1B, TCP11L1, TCTN3, TECTA, TEX15, TFAP4, TFEB, TFR2, THBS1, TLN1, TLR2, TMEM178A, TMEM38B, TMEM86B, TMIE, TNFRSF10C, TNFSF14, TNK2, TNRC18, TNRC6B, TNXB, TOGARAM1, TPR, TPTE, TPTE2, TRAF6, TRAPPC10, TRIM77, TRPV4, TSGA10, TSR1, TTC23, TTN, TUT7, TXNDC2, TYW5, UBE2R2, UBN2, UBR4, UCMA, UGCG, UGGT2, UGT3A1, ULBP2, USH2A, USHBP1, USP28, USP7, UVSSA, VCPIP1, VPS11, VWA8, VWF, WDR17, WDR26, WDR76, WDR81, WNK4, XAB2, XIRP1, XRN2, YBX3, ZBTB21, ZBTB38, ZBTB49, ZDHHC11B, ZFPM2, ZFR, ZFYVE9, ZKSCAN5, ZMYM3, ZMYND11, ZNF253, ZNF276, ZNF280B, ZNF32, ZNF420, ZNF596, ZNF862, ZNF98, ZRANB3
Column: 41598_2020_79412_MOESM3_ESM.xlsx-supplementary_table_12-Unnamed_1; 41598_2020_79412_MOESM3_ESM.xlsx-supplementary_table_15-Unnamed_1; 41598_2020_79412_MOESM1_ESM.xlsx-supplementary_table_11-Unnamed_5
Caption: the Spanish cohort (germinal DNMs = 236; PZMs = 164) (Additional file 3; Tables **S9**)  Supplementary Information 3

Genes (1955): A2M, AASS, ABCA1, ABCA12, ABCA13, ABCA6, ABCA7, ABCB9, ABCC12, ABCC4, ABCC5, ABCD3, ABCF1, ABCG1, ABCG2, ABHD12, ABHD8, ABL1, ABL2, ABR, ACACB, ACAD10, ACAD11, ACER2, ACHE, ACIN1, ACLY, ACOT11, ACOT2, ACSM5, ACTB, ACTN4, ACTR3C, ACTR6, ACTRT3, ADA2, ADAM18, ADAM2, ADAMTSL5, ADCY3, ADCY5, ADD3, ADGRB1, ADGRE1, ADGRL1, ADGRL2, ADGRV1, ADPRHL1, ADSS2, AFAP1L1, AFG2A, AGAP1, AGAP2, AGGF1, AGK, AGO1, AGO4, AGPAT5, AGTRAP, AHDC1, AHI1, AHNAK, AHNAK2, AKAP1, AKAP9, AKIRIN2, AKNA, AKR1C2, AKR1D1, ALDH18A1, ALDH1L1, ALDH5A1, ALG13, ALMS1, ALOX15B, ALS2, AMBP, AMBRA1, AMIGO2, AMOTL1, AMY2B, ANGEL1, ANGPT2, ANGPTL4, ANK2, ANK3, ANKEF1, ANKHD1, ANKRD13B, ANKRD17, ANKRD27, ANKRD30B, ANKRD66, ANO5, ANO6, ANO9, ANTXR1, ANXA2, AOC3, AP1G1, AP2M1, AP3B2, AP3D1, AP4E1, APAF1, APBA1, APOB, APOBR, APTX, AQR, AREL1, ARFGAP2, ARHGAP22, ARHGAP30, ARHGAP32, ARHGAP39, ARHGAP44, ARHGAP45, ARHGAP5, ARHGEF2, ARHGEF3, ARHGEF4, ARHGEF5, ARID1B, ARMC2, ARMC3, ARPC4-TTLL3, ARSK, ARVCF, ASAP2, ASB1, ASB14, ASB15, ASB17, ASB4, ASGR2, ASIC3, ASIC5, ASL, ASMT, ASPHD2, ASPM, ASPSCR1, ASXL3, ATAD1, ATF2, ATF7IP2, ATG2A, ATG9B, ATOSB, ATP10A, ATP10B, ATP11B, ATP1A1, ATP1A3, ATP1A4, ATP2A1, ATP2B4, ATP4A, ATP6V1A, ATP8A1, ATP8B1, ATP8B2, ATRNL1, AXL, B3GNT3, BAIAP2L1, BAP1, BAZ1A, BAZ1B, BCCIP, BCHE, BCL11B, BCO1, BEND3, BEST3, BICDL2, BICRAL, BIRC3, BIRC6, BLTP1, BLTP3A, BMP3, BNC1, BNIP5, BOD1L1, BPIFC, BPNT1, BPTF, BRAF, BRCA1, BRCA2, BRD4, BRF1, BRPF1, BRPF3, BRSK1, BRSK2, BST2, BTBD8, BTBD9, BTN1A1, BTRC, C10orf71, C1orf53, C2CD3, C2orf42, C3, C4BPB, C9orf57, CA3, CA5A, CABIN1, CABP7, CACFD1, CACHD1, CACNA1D, CACNA1E, CACNA1H, CACNA1I, CACNA1S, CACNA2D1, CACNA2D3, CAD, CADM1, CAMK2A, CAND2, CAPN12, CAPN8, CAPRIN2, CARD10, CARS2, CASP1, CASP2, CASP8AP2, CAT, CATSPER4, CATSPERG, CAVIN4, CBL, CBX4, CCAR2, CCDC116, CCDC126, CCDC171, CCDC183, CCDC184, CCDC27, CCDC28B, CCDC40, CCDC6, CCDC87, CCDC88C, CCDC90B, CCHCR1, CCL5, CCNB1, CCNI, CCR7, CCSER1, CCSER2, CCT4, CCT6B, CD151, CD163L1, CD59, CD79A, CD81, CDC14A, CDC42BPA, CDC42BPB, CDH13, CDH23, CDH24, CDK13, CDK20, CDKN2A, CDON, CEBPG, CECR2, CELA3A, CELF4, CELSR3, CENATAC, CEP135, CEP170B, CEP192, CEP350, CERS6, CERT1, CES2, CFAP100, CFAP410, CGNL1, CHD2, CHD4, CHD5, CHD7, CHD8, CHD9, CHKB, CHML, CHMP1A, CHPF2, CHPT1, CHRFAM7A, CHRM1, CHRM3, CHRNA7, CHRNB1, CHURC1-FNTB, CIBAR2, CIC, CIMIP2C, CISH, CIT, CLASP1, CLASP2, CLCA2, CLCA4, CLCN3, CLCN7, CLCNKA, CLCNKB, CLEC18B, CLIP2, CLP1, CMAS, CNGA3, CNGB1, CNGB3, CNKSR3, CNN1, CNP, CNTN4, CNTNAP3B, CNTNAP4, COBL, COL18A1, COL1A2, COL20A1, COL23A1, COL26A1, COL27A1, COL5A2, COL5A3, COL6A6, COL8A2, COLEC12, COP1, COPA, COPZ1, COQ3, CORO1A, CPA1, CPA3, CPAMD8, CPD, CPPED1, CPS1, CPSF1, CPSF2, CPSF3, CPSF6, CPSF7, CPZ, CR1L, CRACDL, CRB1, CRB2, CREBBP, CRELD1, CRLF3, CRTC3, CRY2, CRYBA2, CRYZL1, CSF1, CSF2RB, CSMD1, CSNK1E, CSNK2A1, CSPG4, CST9, CSTA, CTCF, CTNNB1, CTNNBIP1, CTR9, CTTN, CUL3, CUL7, CUL9, CUX1, CUX2, CXXC5, CYB5B, CYP26B1, CYP27B1, CYP2C9, CYP3A7, CYP4Z1, DAB2, DAB2IP, DACT1, DAG1, DAGLB, DAP3, DBR1, DBX2, DCAF4, DCAF4L2, DCDC2B, DDC, DDX20, DDX23, DDX5, DEAF1, DENND2C, DENND4A, DENND4C, DENND5A, DENND6A, DENR, DEPTOR, DFFB, DGAT1, DHCR7, DHDDS, DHX15, DHX29, DHX57, DHX9, DIAPH1, DICER1, DIDO1, DIP2A, DIP2B, DIS3, DLC1, DLEC1, DLG2, DLGAP1, DLGAP2, DLK1, DLX3, DMBX1, DMPK, DMRT2, DMTN, DMXL2, DNA2, DNAH1, DNAH10, DNAH11, DNAH17, DNAH2, DNAH7, DNAJB5, DNAJC13, DNHD1, DNMBP, DNMT3A, DNTT, DOCK5, DOCK7, DOT1L, DPP3, DPY19L1, DPY19L3, DRC2, DSCAML1, DSG2, DSG4, DSPP, DST, DTHD1, DTX1, DUOX1, DUOX2, DUS1L, DUSP11, DUSP14, DUT, DYNC1H1, DYRK1A, DYSF, DZIP3, EBAG9, EBPL, ECE1, ECI1, ECSIT, ECT2, EDIL3, EDRF1, EEF1A2, EEF2, EFNA2, EGFR, EGR3, EHD2, EIF2AK2, EIF2B5, EIF3B, EIF3J, EIF4G1, EIF4G2, ELAVL3, ELFN1, ELOVL1, ELSPBP1, EMC3, EMC4, EMCN, EMILIN1, EML5, EMSY, ENAM, ENO4, ENTREP3, EP300, EPHB1, EPHX2, EPHX4, EPN2, EPOP, ERBIN, ERCC6, ERI1, ERICH1, ERICH3, ERLEC1, ERLIN2, ERMARD, ERN2, ERP44, ESPN, ESS2, ESYT1, ETNK2, ETV1, ETV2, ETV6, EVC2, EVPL, EXOC2, EXOC5, EXOSC10, EXPH5, EXT1, EXT2, EXTL1, F5, FABP4, FAF2, FAM120B, FAM151A, FAM168B, FAM180B, FAM184B, FAM193A, FAM222A, FAM81B, FAM91A1, FAP, FARP2, FASN, FASTKD3, FAT1, FAT2, FAT3, FAT4, FBH1, FBLN5, FBN1, FBN3, FBXL6, FBXO11, FBXO4, FBXW10, FBXW11, FCAR, FCRL6, FDFT1, FEZF2, FGD3, FGD6, FGF2, FHOD3, FIG4, FLCN, FLG2, FLII, FLNB, FLRT1, FLT1, FLVCR1, FMNL2, FMOD, FN1, FNBP1L, FOCAD, FOXD3, FOXP1, FOXP2, FREM2, FREM3, FRMD5, FRY, FSCB, FSHB, FTCD, FURIN, G6PC2, GABBR1, GABRA1, GABRB2, GABRB3, GABRG1, GABRG2, GADD45B, GAL3ST1, GALNT17, GALNT3, GALNTL5, GAPVD1, GAREM2, GARNL3, GAS2L2, GATA4, GBA2, GBP6, GBP7, GCGR, GCM2, GCOM1, GDE1, GEMIN6, GFM2, GGNBP2, GGT7, GIGYF2, GIMAP8, GIPC3, GIPR, GIT2, GJA10, GLCCI1, GLDC, GLI3, GLI4, GLOD4, GLUD1, GLUL, GLYAT, GLYCTK, GMCL1, GMPPB, GNAI1, GNAS, GNB2, GNB4, GNB5, GNPDA1, GNPTAB, GNPTG, GOLGA4, GOLGA5, GOLGA6L2, GON4L, GOPC, GORAB, GORASP2, GPATCH8, GPBP1, GPC5, GPCPD1, GPLD1, GPN3, GPR139, GPRIN3, GPS1, GPSM1, GRAMD2B, GRAP2, GRB10, GRIA1, GRIA2, GRID2, GRIK1, GRIK3, GRIK4, GRIK5, GRK3, GRK4, GRM7, GRN, GSAP, GSG1, GSK3B, GSKIP, GSTT2, GTF2H2C, GTF3C1, GUCY1A1, GZMM, H2AC8, H2AZ2, H2BC11, H3-3A, H3C8, HADHA, HAUS1, HCAR1, HCN2, HDAC9, HEATR5B, HECTD4, HECW2, HEG1, HELLS, HELQ, HEPACAM, HERC1, HERC2, HERC6, HES7, HEXD, HEY1, HGF, HID1, HIGD2A, HIPK4, HIRA, HIVEP3, HKDC1, HLA-DQB2, HLA-E, HMBS, HMGCS2, HMGXB3, HNRNPD, HNRNPF, HNRNPR, HNRNPUL1, HOXB7, HPF1, HPS6, HRH2, HSPA12A, HSPA13, HSPA4, HSPB2, HSPG2, HTATIP2, HTR1D, HUWE1, IARS1, ICA1, ICA1L, ICE1, IFI30, IFNA4, IGSF3, IKBIP, IKBKB, IL20RA, IL27RA, IL33R, INIP, INPP4A, INSIG1, INSR, INSRR, IPO11, IQCE, IQSEC2, IRS1, ISY1-RAB43, ITGA2B, ITGA5, ITGA7, ITGA8, ITGAL, ITGAV, ITGB3, ITGB3BP, ITGB7, ITIH3, ITK, ITPK1, ITPR3, ITSN1, ITSN2, JADE1, JADE2, JDP2, JMJD1C, JSRP1, KANK1, KANSL3, KARS1, KAT2A, KATNAL2, KAZN, KBTBD13, KBTBD4, KCNA4, KCNC2, KCNH3, KCNH7, KCNH8, KCNJ15, KCNMA1, KCNS1, KCNT2, KCTD6, KDF1, KDM2A, KDM2B, KDM3A, KDM5B, KDM5C, KDM6B, KIAA0232, KIAA0586, KIAA1958, KIF13B, KIF14, KIF18A, KIF21A, KIF21B, KIF24, KIF25, KIF2C, KIF3C, KIF5A, KIRREL3, KLF17, KLHDC10, KLHL12, KLHL14, KLHL17, KLHL6, KLK1, KMT2A, KMT2B, KMT2C, KMT5B, KNDC1, KNG1, KNL1, KPNA1, KPRP, KRABD2, KRT25, KRT7, KRT75, KRT77, KRT80, KRT81, KRT82, KRTAP10-10, KRTAP10-7, KRTAP9-3, KYAT3, LAMA1, LAMA4, LAMB1, LAMB2, LAMB3, LAMB4, LAMC3, LAMP3, LBR, LCA5, LCE1B, LCN10, LDHD, LEF1, LEMD3, LEO1, LETM1, LGALS3BP, LHFPL3, LIMK1, LIPT2, LLGL2, LMNTD1, LMTK2, LNX1, LOC102724428, LOXL1, LRCH4, LRFN3, LRFN5, LRP1, LRP11, LRP2, LRP5, LRPAP1, LRRC14, LRRC18, LRRC19, LRRC37A2, LRRC40, LRRC8E, LRRK1, LRRTM2, LRSAM1, LSMEM2, LTK, LTN1, LUC7L2, LYSMD1, LYST, LZTR1, MACC1, MACF1, MAD1L1, MADD, MAJIN, MAN2B1, MANBA, MANSC1, MAOA, MAP1B, MAP2K1, MAP2K5, MAP2K7, MAP3K10, MAP3K11, MAP3K20, MAP4, MAP4K1, MAPK3, MAPK8IP1, MAPK8IP3, MARF1, MARK2, MARK3, MASP1, MAST2, MAU2, MBD4, MBD5, MBNL1, MCAM, MCCC2, MCF2L2, MCFD2, MCM4, MCM6, MCM7, MCPH1, MDC1, MDGA1, MDM2, MDN1, ME1, ME3, MECOM, MED12L, MED13L, MED21, MED4, MEF2C, MEF2D, MEGF11, MEGF8, MEIS3, MEMO1, MERTK, MET, METTL14, METTL16, METTL17, METTL26, MFSD12, MGAT4B, MGAT5B, MIA3, MIB1, MICAL2, MIDN, MIMS1, MINK1, MKI67, MKS1, MKX, MLANA, MLH1, MMAB, MMP1, MMP15, MMP16, MMP21, MMP3, MMP8, MOB4, MOCS1, MOGS, MON1B, MON2, MORC3, MPHOSPH8, MPI, MPO, MR1, MRPL24, MRPL4, MRPS25, MRRF, MRTFA, MS4A6A, MSANTD3, MSH2, MSH5, MST1R, MTBP, MTCL3, MTERF4, MTF2, MTHFR, MTMR2, MTR, MUC13, MUC16, MUC17, MUC2, MUC5B, MUC6, MVK, MYB, MYBPC2, MYCBP2, MYH10, MYH11, MYH2, MYH3, MYH9, MYLK3, MYLK4, MYNN, MYO15A, MYO18B, MYO1D, MYO1E, MYO1G, MYO5A, MYO7B, MYOCD, MYORG, MYRIP, MYT1L, N4BP1, N4BP2, NAA15, NACA, NACC1, NAV2, NAXD, NBEA, NBEAL2, NCAN, NCDN, NCKAP1, NCOA1, NCOA6, NCOR2, NDNF, NDRG3, NDST2, NDST4, NEB, NEK1, NEK10, NEK2, NF1, NFASC, NFATC1, NFATC2IP, NFATC4, NFIA, NFIB, NFYA, NHSL1, NHSL3, NIBAN2, NIFK, NINL, NIPAL2, NISCH, NKIRAS2, NLGN1, NLGN2, NLRC4, NLRP1, NLRP3, NLRP5, NLRP7, NLRX1, NMD3, NMNAT3, NMT2, NOC2L, NOC4L, NOL10, NOL6, NOS2, NOS3, NOTCH1, NOTCH3, NOXO1, NPAS3, NPFFR2, NPIPB5, NPIPB8, NPRL3, NPTXR, NR1H2, NR2F1, NR3C2, NRAP, NRG4, NRXN1, NRXN3, NSD1, NSUN7, NT5C3A, NT5DC2, NTMT2, NTN5, NTNG1, NTRK2, NUAK1, NUB1, NUCB2, NUDCD1, NUDT6, NUMA1, NUMB, NUP133, NUP153, NUP188, NUP210, NUP88, NUTM1, NXPE4, NYNRIN, OAF, OBSCN, OCIAD1, OGDH, ONECUT1, OPLAH, OPRK1, OR11L1, OR2T1, OR2T10, OR4C16, OR52E8, OR52M1, OR5B21, OR5M9, OR6B3, OR6C3, OR6Q1, OR6V1, OR6X1, ORC4, OSBP2, OSBPL5, OTOGL, OTOP3, OXA1L, OXR1, P2RX1, P2RX5, P4HA2, PABPC1, PACRGL, PACS2, PAFAH1B2, PAFAH1B3, PAK1IP1, PAK6, PANK2, PANX2, PAPOLG, PAPPA, PAPSS2, PARD3B, PARN, PARP2, PASK, PBX1, PBX4, PCARE, PCDH1, PCDH17, PCDH7, PCDHA11, PCDHA13, PCDHA5, PCDHB16, PCDHB4, PCDHGA8, PCDHGB4, PCM1, PCNT, PCSK6, PCYOX1, PCYT1A, PDE11A, PDE6C, PDIA6, PDIK1L, PDSS2, PDXDC1, PDZD2, PDZRN4, PEAR1, PELI1, PER1, PERM1, PERP, PEX11B, PEX5L, PFKP, PGBD2, PGCKA1, PGLYRP2, PHC3, PHF2, PHIP, PHRF1, PI16, PIAS1, PIEZO2, PIGR, PIK3C2A, PIKFYVE, PINK1, PITX1, PIWIL4, PKD1, PKD1L1, PKD2L1, PKDREJ, PKHD1, PKHD1L1, PKN1, PLAAT3, PLAC8L1, PLCD4, PLCG2, PLCH1, PLEKHA1, PLEKHA8, PLEKHG1, PLEKHG2, PLEKHH2, PLG, PLOD2, PLTP, PLVAP, PLXNA1, PLXNB1, PM20D1, PMS1, PNISR, PNPLA7, POGLUT2, POGZ, POLQ, POLR1C, POU6F1, PPAN, PPAN-P2RY11, PPDPF, PPIP5K2, PPL, PPM1A, PPM1B, PPP1R15B, PPP1R26, PPP1R3A, PPP2R1B, PPP2R5D, PPRC1, PRAME, PRAMEF1, PRAMEF12, PRCP, PRDM15, PRDM4, PRDM7, PRDM9, PREX1, PRG4, PRKAR1B, PRKCA, PRKCB, PRKD1, PRKD2, PRKDC, PROKR2, PROS1, PRP4K, PRPF18, PRPF39, PRPF40A, PRPSAP2, PRR23A, PRR23C, PRRC2C, PRUNE2, PSD4, PSMC4, PSMC5, PSMD12, PSMD3, PSME4, PSMG4, PTAR1, PTBP2, PTEN, PTGER4, PTGES, PTGFRN, PTH1R, PTK2B, PTK7, PTMS, PTP4A2, PTPN11, PTPN13, PTPN14, PTPRB, PTPRF, PTPRZ1, PUM1, PUS3, PUS7, PWWP2A, PXDN, PXDNL, PYGL, PYHIN1, PYROXD1, QTRT2, RAB2A, RAB43, RAD51, RAD51D, RAD54L2, RAD9B, RAI1, RANBP2, RANBP3L, RANBP9, RAPGEF2, RAPGEF4, RARA, RASAL1, RASEF, RBBP5, RBFOX2, RBM12, RBM14, RBM15, RBM27, RBM33, RBM48, RBM8A, RBSN, RC3H1, RCN3, RCOR2, RDH8, RELN, REM2, REPIN1, RERE, RETN, RETREG2, REV3L, REXO1, RFC5, RFPL1, RFPL4B, RFX2, RFX7, RFX8, RGMA, RGPD3, RGS12, RHBDL3, RHOBTB2, RHOT2, RIC8A, RIGI, RIN2, RMDN3, RNASE11, RNF139, RNF151, RNF167, RNF19A, RNF213, RNF214, RNF216, RNF25, RNF38, RNF6, RNMT, RNPEPL1, ROBO3, ROBO4, RORA, RORB, RORC, RP1L1, RPAP1, RPF1, RPGRIP1L, RPL14, RPS15, RPS5, RPS6KA1, RRAGC, RRAS, RRP12, RRP8, RSF1, RTF1, RTP2, RTP5, RUFY1, RUFY2, RUFY3, RUSC1, RUSC2, RUVBL1, RYR1, RYR2, RYR3, S100A1, SACK1C, SAMD7, SATB1, SBF1, SBF2, SCAF1, SCAF4, SCARA3, SCARB2, SCN11A, SCN1A, SCN2A, SCN3A, SCN4A, SCN7A, SCNN1D, SCNN1G, SCRIB, SCRN2, SCUBE2, SCYL2, SCYL3, SDC3, SDHA, SDK1, SDK2, SEC14L1, SEC14L5, SEC16B, SEC23A, SELENOI, SEMA3F, SEMA4C, SEMA4G, SEMA5B, SEMG2, SEPTIN10, SERAC1, SERINC2, SESN1, SESN2, SETBP1, SETD2, SETD5, SETX, SF1, SF3A2, SF3B1, SF3B2, SFPQ, SFSWAP, SGIP1, SGSM3, SGTA, SH2B2, SH3BP1, SH3D19, SH3PXD2A, SH3TC1, SH3YL1, SHANK1, SHANK3, SHPRH, SIGLEC1, SIN3A, SIN3B, SIPA1L3, SIX2, SKA3, SKI, SLC12A3, SLC12A4, SLC12A9, SLC15A2, SLC16A10, SLC16A9, SLC17A1, SLC17A3, SLC22A11, SLC22A23, SLC22A24, SLC22A6, SLC24A3, SLC25A29, SLC26A1, SLC26A7, SLC2A7, SLC2A9, SLC34A1, SLC35C1, SLC35E1, SLC35G6, SLC35H1, SLC39A5, SLC3A1, SLC4A11, SLC4A2, SLC4A4, SLC4A5, SLC5A1, SLC5A8, SLC67A1, SLC6A1, SLC6A12, SLC6A13, SLC6A3, SLC6A4, SLC6A5, SLC6A7, SLC8A2, SLC9C2, SLCO1B3, SLFN13, SLFN14, SLFN5, SLITRK5, SLMAP, SLX4, SLX4IP, SMAD4, SMAD6, SMAP2, SMARCA2, SMARCA5, SMARCC1, SMARCC2, SMARCE1, SMC1A, SMC3, SMC6, SMCHD1, SMG8, SMPD1, SMPD4, SMURF1, SMYD1, SNAP29, SNAPC3, SNAPC5, SNCAIP, SND1, SNRNP200, SNRNP70, SNTG1, SNTN, SNX13, SNX19, SNX21, SOAT1, SP110, SP2, SP3, SP7, SPAG17, SPAG9, SPDYC, SPEG, SPEN, SPG11, SPNS1, SPNS3, SPON2, SPPL3, SPRED2, SPSB1, SPTAN1, SPTB, SPTBN1, SPTBN2, SPTBN5, SRBD1, SRCAP, SRPK2, SRPRA, SRRM2, SRSF11, SRSF6, ST13, ST14, ST3GAL3, ST7, ST7L, STAB1, STARD4, STAT2, STAT5A, STAU2, STK31, STK36, STMN4, STOX2, STRIP2, STRN3, STT3A, STXBP1, STXBP3, SUCLG2, SUFU, SUGT1, SUPT16H, SUPT3H, SVIL, SWAP70, SYMPK, SYNE1, SYNGAP1, SYNGR2, SYNRG, SYT1, SYT14, SYT7, SZT2, TAAR5, TACO1, TAF9, TANC2, TAOK1, TAOK2, TAOK3, TATDN2, TBC1D10C, TBC1D22B, TBC1D23, TBC1D28, TBC1D2B, TBC1D31, TBC1D8, TBCB, TBK1, TBR1, TBX4, TCERG1L, TCF20, TCF7L2, TCN2, TCOF1, TCTN2, TDRD10, TEAD1, TECTA, TEFM, TEKT3, TENM3, TENT2, TENT4B, TERF2, TERT, TET1, TET2, TEX10, TEX15, TEX2, TFAP2C, TFIP11, TGM1, TH, THRAP3, THSD4, THSD7A, TIAL1, TICAM2, TIMELESS, TLE1, TLE2, TLE4, TLK1, TLN2, TLR10, TLR4, TM4SF19, TM9SF4, TMED7-TICAM2, TMEM102, TMEM131L, TMEM132C, TMEM201, TMEM39B, TMEM41A, TMEM42, TMEM94, TMF1, TMPRSS11D, TMPRSS6, TMTC1, TNFSF14, TNIK, TNKS, TNPO3, TNRC6A, TNRC6B, TNS2, TOP1, TOP1MT, TOPORS, TP53BP1, TPBG, TPP2, TRAF4, TRAF7, TRAK1, TRAPPC11, TRAPPC14, TRAPPC9, TRDMT1, TREH, TRIM23, TRIM37, TRIM6, TRIO, TRIP11, TRIP12, TRPC4, TRPM1, TRPM4, TRPM6, TRPM7, TRRAP, TRUB1, TSC2, TSLIG3B, TSPAN10, TTC14, TTC21A, TTC34, TTC39A, TTF1, TTF2, TTK, TTLL3, TTLL5, TTN, TUBA1A, TUBA3C, TUBB4B, TUBG1, TUBGCP2, TUBGCP4, TUBGCP5, TUSC2, TWF1, TXNDC16, TXNDC5, TXNRD1, UBAP2, UBE2N, UBE3A, UBE3C, UBE4A, UBQLN3, UBR2, UBR4, UBR5, UBXN10, UBXN2A, UBXN6, UEVLD, UGGT1, UGGT2, UGT1A1, UGT2B10, UIMC1, UNC45B, UNC5B, UNC5D, UNC80, UPF3A, UQCRC2, USF3, USH2A, USP21, USP24, USP45, USP46, USP7, UTP14C, UTP20, UTP6, VANGL2, VARS1, VAV3, VCAM1, VEZF1, VIL1, VKORC1L1, VPS13A, VPS13D, VPS18, VPS25, VPS35, VPS35L, VPS39, VPS4A, VPS54, VPS8, VSTM2A, VWA5B1, VWA8, WDFY3, WDFY4, WDHD1, WDR27, WDR33, WDR37, WDR4, WDR75, WDR87, WDR88, WFS1, WHR1, WIPI2, WNT9B, WRNIP1, XIRP2, XPO1, XPO5, XRCC5, XYLT1, XYLT2, YLPM1, YTHDC2, YWHAG, YWHAZ, ZAN, ZAP70, ZBED11, ZBED8, ZBTB17, ZBTB38, ZBTB40, ZBTB41, ZBTB5, ZC3H11A, ZC3H14, ZC3H4, ZDBF2, ZDHHC2, ZDHHC22, ZDHHC7, ZDHHC8, ZFAND5, ZFHX3, ZFP69, ZFPM2, ZFYVE26, ZHX3, ZKSCAN4, ZMAT5, ZNF106, ZNF215, ZNF219, ZNF250, ZNF268, ZNF280B, ZNF280D, ZNF318, ZNF366, ZNF382, ZNF404, ZNF407, ZNF419, ZNF420, ZNF423, ZNF438, ZNF44, ZNF441, ZNF445, ZNF451, ZNF454, ZNF460, ZNF462, ZNF546, ZNF555, ZNF559, ZNF568, ZNF574, ZNF576, ZNF585A, ZNF598, ZNF615, ZNF638, ZNF648, ZNF665, ZNF678, ZNF76, ZNF766, ZNF77, ZNF774, ZNF777, ZNF778, ZNF786, ZNF799, ZNF804A, ZNF804B, ZNF83, ZNF839, ZNF853, ZNF860, ZNHIT6, ZRANB3, ZSCAN21, ZSCAN30, ZSCAN4, ZSWIM1, ZSWIM2, ZYX
Column: 41598_2020_79412_MOESM3_ESM.xlsx-supplementary_table_13-Unnamed_1; 41598_2020_79412_MOESM3_ESM.xlsx-supplementary_table_15-Input_genes_for_GO_ontology_enrichment_analysis_and_expression_analysis
Caption: the Spanish cohort (germinal DNMs = 236; PZMs = 164) (Additional file 3; Tables **S9**)  Supplementary Information 3

Genes (24): ARID1B, ASMT, BTBD8, CALML6, CANX, CHD8, EMCN, FIG4, FRG1, GRIN2B, HUWE1, KMT2C, MAP2K3, MBD6, MYLK4, POTEB2, PRDX6, RBM15, SCN2A, SH2B2, SRGAP2, SSR2, VEGFA, ZNF276
Column: 41598_2020_Article_79412.nxml--Genes
Caption: the Spanish cohort plus genes from the Lim et al. publication18 (germinal genes = 1**2**)  ASD risk genes carrying germinal DNMs and PZMs in the combined cohortSCN2ACHD8ARID1BSLC6A1SYNGAP1KDM5BSUV420H1TRIP12PTENKATNAL2NRXN1CREBBPCELF4STXBP1DYRK1ACHD2ANK2WDFY3UNC80CLASP1TMEM39BPRKAR1BUSP45NUAK1NAA15FOXP1ZC3H11ADPP3PRKDCATP1A1LRP5SLC12A3FBXO18PTK7FRG1KMT2CNFIASMARCA4KLF16GRIN2BMAP2K3HNRNPUPOTEB2RNPC3FAM177A1CALML6CMPK2

Genes (47): ANK2, ARID1B, ATP1A1, CALML6, CELF4, CHD2, CHD8, CLASP1, CMPK2, CREBBP, DPP3, DYRK1A, FAM177A1, FBH1, FOXP1, FRG1, GRIN2B, HNRNPU, KATNAL2, KDM5B, KLF16, KMT2C, KMT5B, LRP5, MAP2K3, NAA15, NFIA, NRXN1, NUAK1, POTEB2, PRKAR1B, PRKDC, PTEN, PTK7, RNPC3, SCN2A, SLC12A3, SLC6A1, SMARCA4, STXBP1, SYNGAP1, TMEM39B, TRIP12, UNC80, USP45, WDFY3, ZC3H11A
Column: 41598_2020_Article_79412.nxml--Gene

Genes (372): A2M, ABCA6, ABHD8, ACAD11, ACADVL, ACOT2, ACTR3C, ADAMTS7, ADGRE2, AFDN, AFF1, AHNAK, AKAP4, AKAP7, ALG13, AMFR, AMH, ANAPC2, ANXA2, AP3D1, ARF1, ARHGAP39, ARHGAP5, ARHGEF16, ARHGEF5, ARID1B, ASMT, ATF5, ATF7IP2, ATL3, ATRNL1, BAGE3, BCL11A, BCL11B, BIRC2, BIRC6, BNIP5, BPTF, BRD9, BTBD8, BTBD9, CACFD1, CACNA1E, CACNA1I, CADM1, CALML6, CANX, CARD10, CDC14A, CDC27, CDK13, CDK20, CDKN2A, CELA3A, CELF4, CEP164, CERS2, CHD3, CHD8, CHPF2, CHPT1, CHRNA7, CHURC1-FNTB, CIT, CNTN4, CNTNAP3, CNTNAP3B, CPAMD8, CPSF1, CPSF6, CPSF7, CRB1, CREBBP, CRELD1, CRIP2, CRLF3, CRYBG2, CSMD1, CYP2C9, DDC, DHCR7, DIP2A, DLGAP1, DLK1, DNAH17, DNAH2, DNMT3A, DPY19L1, DST, DUS1L, DUT, ECT2, EIF3D, ELFN1, EMCN, EMX2, ENO4, EPHB2, ERICH1, ESPN, ESYT2, EXOSC10, FAM171A2, FAM193A, FARP2, FBXO4, FFAR1, FHIP1B, FHOD3, FIG4, FLCN, FLG, FMNL2, FOXO3, FOXP1, FRG1, FRMD5, FSCB, FTCD, FURIN, GABBR2, GAREM2, GIPC3, GIT2, GLDC, GLYCTK, GOLGA6B, GOLGA6L1, GOLGA6L2, GRIA2, GRIK3, GRIN2B, GSTP1, H3-3A, HCN2, HCN4, HES7, HIVEP3, HSD17B8, HUWE1, IDH3G, IL3RA, INSRR, IPO11, IPO8, IQSEC2, ITFG2, ITGB3, ITGB3BP, ITPK1, IWS1, JADE1, JDP2, KANSL3, KARS1, KCNC2, KCNK6, KDF1, KDM5B, KDM5C, KIF21A, KIF21B, KIF2C, KIFC3, KMT2C, KNDC1, KRABD2, KRTAP5-4, LATS1, LMNTD1, LOC102724428, LRFN3, LRRC37A2, LRRC4C, LYST, MAGEA12, MAGI1, MAN2B1, MAOA, MAP2K3, MAST2, MBD5, MBD6, MDGA1, ME3, MED13L, METTL17, MIB2, MIMS1, MON1B, MOXD1, MRPL24, MRPL4, MRPS25, MTCL3, MTHFR, MYBPC2, MYH2, MYLK4, MYOCD, NABP2, NBEAL2, NBPF20, NCOR2, NEK1, NFIA, NIFK, NKIRAS2, NOC4L, NOS2, NOTCH2, NOXO1, NPAS3, NPIPB15, NPIPB4, NPIPB5, NPRL3, NR1H2, NTRK3, NUP153, NUP88, OLFM3, OSBPL5, PAFAH1B3, PALM3, PANX2, PAPPA, PARP2, PCDHB13, PCDHB6, PCDHGA8, PCDHGB4, PCSK6, PCYT1A, PDE4DIP, PDSS1, PGRMC2, PGS1, PHC3, PHLDA2, PI4KA, PIM1, PKD1, PLA2G6, PLEKHH2, PLTP, PLXNA3, POLE, POTEB2, PPM1E, PRDM16, PRDX6, PREX1, PRKCB, PROB1, PRP4K, PTH1R, QSOX2, QTGAL, RAB40B, RARA, RASA4, RASEF, RBM15, RBMX, RCN3, RFPL4AL1, RFPL4B, RGPD3, RGS6, RHOBTB2, RIMBP3, RNF19A, RNFT2, RPS15, RPS5, RRAS, RTP5, SART3, SATB1, SCAF1, SCAF4, SCARA3, SCN2A, SCUBE1, SCYL3, SEC22B, SENP3, SERAC1, SF3A2, SGTA, SH2B2, SH3BP1, SIPA1L3, SLC15A2, SLC25A22, SLC25A28, SLC26A11, SLC6A1, SLFN14, SMAD4, SMARCA2, SMC1A, SMG8, SNTN, SOBP, SOX9, SP2, SPANXD, SPDYE4, SPEG, SPPL3, SPTBN5, SRGAP2, SRPRA, SSC5D, SSR2, ST13, STRN, STXBP1, SULT1A4, SV2C, TAAR5, TAF1, TANC2, TAOK1, TAOK2, TBC1D3, TBC1D8, TBL3, TCF20, TET1, TH, TIMELESS, TLN1, TLN2, TLR2, TMEM102, TNFSF14, TNKS, TNRC6B, TRIP12, TRPM4, TSPAN10, TTC23, TTC34, UBE2R2, UBR4, UGCG, ULBP2, USHBP1, VCAM1, VEGFA, VPS11, VPS13D, VPS18, VWA5B1, VWF, WDR33, WDR88, WFS1, WNK4, XAB2, XRCC5, XYLT2, YWHAZ, ZBTB5, ZMYM3, ZNF276, ZNF366, ZNF697, ZNF98
Column: 41598_2020_79412_MOESM1_ESM.xlsx-supplementary_table_1-Unnamed_11
Caption: damaging by SIFT and variants with CADD score > 20 (Additional file 1; Table **S1**)  Supplementary Information 1

Paper: PMC7801448 (part 1 of 3)
